Gene lists read by software from the paper's tables and supplementary files (Rummagene). Names were converted to human gene symbols, whatever the organism studied; row order is not kept.

Genes (8): CD70, CD40, PVR, VTCN1, HAVCR1, CD274, CD276, CD47
Column: cells-10-00872.nxml--ICPML
Caption: in order to obtain anti-ICPML compounds with increased cell-depleting potential compared to native antibodies. **Table 1**  Expression of ICPMLs on tumor cells, immune cells and other cells of the tumor microenvironment (TME)PD-L1B7-H3B7-H4CD70CD155TIM-1CD47Galectin-9CD40

Paper: PMC8069236
